Paper: PMC10033312
Source: Rummagene, which extracts columns of genes from supplementary tables. Genes are given as human symbols even where the study used another organism, and not in the table's order.

Column: main.nxml--Gene_name
Caption: instructions of the manufacturer. The sequences for forward and reverse primers are listed in **Table 2**  Primers used for qRT-PCRSOD1GPX1CATGLRXGSRPRDX3ERαERβVTGIIApoVLDLIIApoBFASNMTTPPPARαDGAT2SREBFILPLβ-actin
Genes (10): CAT, GSR, SOD1, FASN, MTTP, GPX1, LPL, GLRX, DGAT2, PRDX3
